Paper: PMC4529228
Gene lists read by software from the paper's tables and supplementary files (Rummagene). Names were converted to human gene symbols, whatever the organism studied; row order is not kept.

Column: pone.0128943.s004.docx-0-Gene_Symbol
Caption: In a proprietary microarray analysis (S1 and **S2**)  Up-regulated genes in PRR11-KO cells compared with WT cells in QBC939 cells.(DOCX)  Click here for additional data file
Genes (13): AKAP12 ARL2BP CAMK1D CEP89 COL6A1 HLA-DMB LRRC3 LXN MTF2 PSMB9 PYCARD RAMP1 SDR42E1

Column: pone.0128943.s003.docx-0-Gene_Symbol
Caption: In a proprietary microarray analysis (**S1**)  Down-regulated genes in PRR11-KO cells compared with WT cells in QBC939 cells.(DOCX)  Click here for additional data file
Genes (10): ANGPT1 CHCHD5 CTHRC1 DNAH2 GPX8 MID1 PRR11 SPRR1B TNC UCHL1
